Paper: PMC8377039
Gene lists read by software from the paper's tables and supplementary files (Rummagene). Names were converted to human gene symbols, whatever the organism studied; row order is not kept.

Column: mmc2.xlsx-up_3D-Gene_names
Caption: Supplementary data 2
Genes (354): NUDCD3 CTSD PKP1 RRP15 PALS1 SACK1H PLA2G4A HNRNPLL ATP1B1 NOL11 IKBIP NELFCD SEL1L XAB2 ITGB4 AGRN HSPA9 ERF DNAJA1 HSP90B1 RPS16 WNT5A NDRG1 H3-7 CD9 PKP2 PNPT1 ATP2B1 NVL SRPK2 PURA S100A11 HSPA13 PDE12 PPP1R13L NPC1 COL6A1 LMAN1 NCLN NID1 DCAF13 CCNT1 HSPA5 ESRP1 ANGPTL4 PRPF3 VCP HSPA6 GNAI3 RUVBL2 EIF2B3 PURB S100A4 LGALS1 GTF2F1 CMAS P4HA1 LYAR LSS OGFR WDR46 DNAJC3 EIF2B4 THOC5 ITGA5 FERMT1 PDIA6 ITGA2 SARS2 MED17 ATP6V0D1 HADHB ATP5F1B PDHX TSLIG3B EEF1B2 DNAJB1 THBS2 KATNAL2 IFRD1 RCOR1 RTKN MX1 RCN1 POLR3A CCDC51 LAMP1 DSP MAP3K7 ATP1A1 PKP3 TUBB4B SCAF11 OAS3 ATP6V1B2 NAMPT OAS2 ERP44 ASPSCR1 TMEM165 PI4K2A RRS1 MANBA BUD23 ALDH6A1 H1-5 EHD3 DAXX TNC VDAC1 SMARCC1 MOGS MX2 CLTC TTF2 PLOD1 RPL18 ANLN LAD1 KDM5C UQCRC1 PDLIM2 RIGI TFPI2 EBF2 UTP18 SQSTM1 MPHOSPH10 MACROH2A1 PLOD2 AKR1B1 UQCRC2 EEF1G ATP5F1A NOSIP SQOR PLIN2 ANAPC7 ALDOA LARS2 TRMT10C COL7A1 APOB NUP88 RAE1 ACSL4 GNL3 GOLGA5 FRG1 BROX RNF114 THBS1 MRPL38 PGK1 TRMT1 TACC1 FTH1 NID2 RCC1 CAT TAF6 TXNDC5 WTAP SLC2A1 CEMIP LAMP2 CCDC86 RPS14 WDR12 SERPINE2 MCCC2 GANAB SDC4 SEH1L H4C1 MMP2 SLC38A1 FDFT1 RRM2B DARS1 DDOST UHRF1 STXBP2 GDF15 SMC5 P4HB NCDN COG1 NPC2 MKLN1 NUP54 HDAC2 SARM1 MAP2K1 PDE4DIP KIFC1 GSR GIT1 TRAFD1 RNMT SLC3A2 FBL PARP12 COL6A3 EIF4A3 SMN1 H1-0 LAMC2 AKAP1 SH3KBP1 PPIA SOD2 HMGCS1 CTHRC1 CDH1 WDR18 LDLR CHD8 MLF2 NPM1 H1-2 PFKFB2 ANXA8 PNP SSRP1 PDIA3 CDCP1 L1CAM GYS1 MORC3 RTCB TP63 TYMP PHB1 STC1 SDCBP IFIT3 PRPF19 PHB2 HSPD1 EPPK1 SFRP1 PTGS2 VPS53 HYOU1 LAMA3 MMP1 DNAJC7 APOE SQLE ERLEC1 COASY OS9 EFEMP1 LAMA4 NSA2 LRBA ALPP RPN2 ERO1A MMP3 DSG2 SF3B3 MAK16 MFGE8 PUS1 NOL10 PSMD6 NOP58 PCOLCE AMPD2 NDUFA10 ALDOC MACROH2A2 CPNE3 OSBPL8 NUP85 CHMP2A RPL23 PPIL4 DBR1 GTF3C4 STOML2 TEX264 HK2 SERPINB5 SRSF4 RPL27A MAGEA4 SDC2 RRP1B DDX47 LAMB3 HPS6 GPN1 TBL3 SYNC LGALS3BP RIF1 H1-10 RIOK1 DNAJB11 ATP5F1C ATP6V0C COL6A2 P4HA2 SLC7A5 TF MRM3 SP140L SERPINB2 LUC7L2 ACTL6A ANPEP ICAM1 KLC4 KIF2C USP28 HMGA1 XDH NUP35 COG2 ATP6V1A SLC4A1AP CEBPB MBD1 MYH9 TGFBI POGLUT2 DDX51 CTDP1 RPL7L1 RUVBL1 BUB3 IFIT1 DNAJA2 UTP4 DCN IGF2BP3 FBN1 WRNIP1 PUS7 FKBP5 HS2ST1 GATAD2B RRP9 PTGS1 NGDN JUP DDX54 UTP15 SMNDC1 IRF6 NFKB2

Column: mmc2.xlsx-down_3D-Gene_names
Caption: Supplementary data 2
Genes (361): UBLCP1 ARCN1 DCTN1 FSTL1 RAI14 HGS MAP7D1 AP2A1 RBBP4 PDCD4 SUMO1 SF3B2 MPRIP NR3C1 VASP GYG1 CRYZ HARS1 CORO1B KLC1 UBQLN2 PHLDB2 ADRM1 C1orf198 DPY19L1 MICAL1 TMEM119 RNH1 ANXA6 PHLDB1 CLTB SLC25A5 SWAP70 TBCB MSN WDR1 DAB2IP RBMX PDGFRB SYNPO2 MXRA5 CAPN2 LRRC47 CLIP2 ESYT1 EFHD2 GOT1 NT5C2 STAT2 PDLIM5 CAPNS1 RANGAP1 HSP90AA1 SLIT2 LMOD1 UAP1 AP2B1 OXSR1 NPR2 AHNAK NUCLEOLIN DAB2 TNS3 IDH2 TRIM25 TALDO1 XPNPEP1 PRKACA VIM ATIC STRAP CLIC4 SLC12A2 NHLRC2 ARPC2 PDE5A IGBP1 PGLS CROCC NCBP2AS2 DHX57 EEF2 EPB41L2 CNDP2 DDX42 PPP2CA HNRNPA0 CTNNB1 SUGP2 IPO5 RAD50 PPP1R18 SERPINB6 MRC2 SF1 LGALS3 TPD52L2 CPPED1 ALDH7A1 TASOR ARHGDIA ACTN1 CD248 EEF2K STAT1 LASP1 RAD23B NUCB1 PSMD4 ABCF3 PTK7 RFTN1 TJP2 NQO1 LUZP1 TFRC KARS1 RRBP1 CAPN1 USP5 MPDZ MTHFD1 GOLIM4 TXNL1 FYCO1 ARL6IP5 SNRPA FRMD6 RECK OPTN MARCKS DRG2 DPP3 GGCX APOL2 PSME1 EIF2AK2 NRDC AP3D1 COL1A1 ATXN2L STOM JAK1 PLIN3 CAP1 AP1G1 OLA1 NEMF PPP2R1A ALDH1A1 RDX SCUBE3 CAPG SOS1 ZC3H4 PALLD PLS3 IFI35 CSRP1 SLFN5 DNMBP SERBP1 NEXN TPM2 EMILIN1 G6PD CNN3 TAP2 ANXA11 ARPC1B CTNNA1 DBN1 KPNB1 CTNNA2 MOXD1 NAGK AARS1 CALD1 XRCC1 YWHAZ LDHB FSCN1 ACTN4 NIBAN1 DTD1 CRK FERMT2 ZYX QKI GNPDA2 EIF4H SEC31A GSS GSPT1 HDAC7 GBP1 MATR3 DCTN2 GSDMD AAK1 ENG UBA7 HACD2 MAP4K4 FAM120A EIF2AK4 GULP1 CAST IQGAP3 RIPOR1 CLTA ARHGAP35 PML SAFB PPP1R12A ASMTL TBCD NIBAN2 GDI2 EPS15 HDAC4 SP100 ZC3H7B CHMP4B DNM1L CD99 FHL1 FUS USP8 SBDS EIF4G2 CKB VCL BASP1 CKAP4 UPF1 ARMC9 ATG3 PEAK1 MAPK1 KRT18 ENPP1 RAP1GDS1 CORO1C SIPA1L1 CSK CAPZB HSPA2 MAVS HBS1L CSRP2 MARCKSL1 SULF1 TGFB1I1 SEC24D TNRC6A APPL2 ALYREF SH3GL1 RBM14 IL6ST SMAD3 CTTN NPEPPS GOPC CAMK2D CS NES LANCL1 RPSA MAP4 APEX1 BZW1 ARHGEF17 NSF HSPB1 HNRNPA2B1 CTNND1 RASA1 HSPA4 PRSS23 VASN GLG1 PYGB SNX1 TWF1 PKN1 WASF2 YTHDF3 EXOC6B MOV10 FUBP1 COL1A2 SRM PAPSS2 GNPDA1 PGM3 DYNC1I2 FHL2 GLS CCDC50 SCFD1 LAP3 ALDH18A1 GSN STK10 KANK2 YWHAE RPL13 DDAH1 PPFIBP1 STXBP5 CD63 TPM4 TNPO1 FKBP15 SUN2 MTDH SF3A1 PDLIM7 ANK1 TARS1 COL5A1 PDCD6IP HDLBP COLEC12 CHTOP ZFR TUBB3 PDLIM1 TP53I3 ACLY ESD MAPRE1 MAP1B MAP1A PRPS1 ARHGAP1 LIMA1 STAU1 MYLK SRPRA EML4 RBM27 FAM114A1 KHSRP EIF4B PGP ERAP2 SEC62 COG5 CNN2 CEP170 KRT7 STAM2 NEK9 PPP1R9B CAP2 CDC37 FARP1 UBAP2L

Column: mmc3.xlsx-up_3D-Gene_names
Caption: Supplementary data 3
Genes (1101): GALNT3 SNX33 SLC12A2 ACTR2 TGM2 PTPRF TAPBP LMAN1 LAMB2 TAOK2 DNAJB6 RIN1 NES C3 CPOX SEC13 MYCBP2 SLC25A22 PARP4 SUCLG2 EFHD2 TUBA1C COBLL1 KIF5C ETFB GNA11 ZNF185 HEATR5B RMC1 GLS WASHC5 FHL1 SURF4 NIPBL HLA-F WDR48 TAGLN LAMA3 EIF3A PDHX HDAC7 SPG7 FBLN1 SLC2A1 FBLN2 NAGK SYMPK LAMP1 RNF214 PITPNM1 XPO4 MMP14 ECE1 PML RACGAP1 OAS3 AFAP1 CCDC80 ITPR3 HNRNPH2 POLR3F THOC5 GRN INPPL1 IQGAP3 RPAP1 PBXIP1 VPS37A MRC2 ARFGEF1 DHRS7 LPIN3 PRKAA1 PSMC5 HIP1 ACAA1 CAMK2G TNC PARP9 PLXNA1 IFI16 GBE1 AKAP12 GPD2 PPFIA1 RFTN1 SLC44A2 SDCBP TKT VASN RSF1 EIF2B5 CD248 ARPC1A KRT8 SLC25A13 MAP1B SLC16A3 TRAM1 OGDH FLNB LRP1 PCYOX1 NFATC4 TF RIC8A RPL23 LGALS3BP ACAA2 WDR91 EIF2AK4 NIT2 AGL ALDH1A1 TAGLN2 CD276 TMED10 MYO5A UQCRC2 URB1 ACADVL DHCR7 UBXN4 GBA1 DYNC1I2 PKP2 DSTN IRF2BPL FARP1 CTSA TRRAP TUBB6 BAZ1B RHOG PPP1R3D SLC25A12 EXOC8 WDR1 NDRG1 SBF1 L2HGDH HEXA TUBB3 KIN FRYL NF1 RASA1 AP3B1 TRAPPC8 VPS35 SEC62 ENPP1 UTRN SRSF1 SON ATP13A1 RB1 PSIP1 TOMM40 RNH1 POR ITGAV EMC1 PTK7 N4BP1 AP2A2 GBP1 CYB5R2 SRGAP1 SSR3 HM13 PHIP BAG2 PPM1A NPEPPS TOM1L2 ASPH MAP1S PLBD2 CLPTM1 STK39 FZD7 SRC MX2 HERC2 TRIO LMO7 ARPC3 OCRL UPF2 LXN HLA-A MSMO1 HSPA12A XPOT ATG4B CCDC47 ALDOA P3H3 TCOF1 NIBAN1 MYL9 VPS50 XPC SH3BP4 CBX8 FLNC GDA VAC14 ANO10 CHMP2B SARM1 SULF1 COL7A1 SLC25A24 TUBGCP3 NUP155 LGALS3 DMAP1 CLTCL1 EXD2 MYO1B PSMD3 MRTFB MXRA8 KPNA1 ERP44 DOCK1 SMG1 PARVA COL16A1 MRPS27 DDX41 COG7 COL6A1 SH3BP1 HACL1 DLAT TUBGCP4 TECPR2 PNPLA6 NCKAP1 ACSF2 SGPP1 PDP1 SLFN5 MED1 BGN HADHB CAPZA2 VCL ENO1 ATG5 MYL6 ALDOC CAVIN3 CLIC4 ALDH1L2 RND3 TMEM214 PSMC4 ATP6V0D1 SMC2 PIK3R4 ADD3 POLR2C TARBP1 COL18A1 PYGL TUBB8 SFN MPDU1 OS9 TES PFKL EBP STK38 COL3A1 WDR11 BLM VPS51 CDC42BPB RAPGEF6 SAMM50 SLIT2 KIRREL1 DCN MYH10 LUC7L2 NID1 NTAN1 P3H4 ADD1 AK3 DPYSL2 OXR1 SACM1L WASHC4 HELZ2 MED12 FKBP10 KANK2 RPS16 FBXO30 TPD52 CAPZB ITGB4 SCAMP3 EHD1 TMTC3 ANK1 MT-CO2 COL1A2 EPPK1 VPS13C GOLGA5 GTF2H1 CUL4B PHKB HLA-B SETX PXDN FTO HEBP2 SNX4 SHOC2 GALNT2 NUCB1 TBC1D10B TRIM29 PARP10 ACOX1 APP DPP4 RAB14 GOT2 CORO7 CAPZA1 SELENOO CD47 BAZ1A MACROH2A2 THSD4 ABCD3 ACADSB SUN1 TFPI2 SACK1H SLC25A3 CNTNAP1 LTBP1 EGFR SFXN3 PCMT1 UFSP2 SQLE CLIP2 RAB23 KRT15 TM9SF4 RECK SNX9 URI1 TBC1D23 TPI1 ACTR1A GEMIN4 SLC16A2 EIF4A2 RPS6KA1 AKT1 PI4K2A NCBP1 CYFIP1 CRTC1 RPTOR ANO6 PFKFB2 TLN1 HNRNPM IFIH1 SUN2 FN3KRP DCTN1 KIF1B UBE2Z ARMC9 IKBIP GIGYF2 CYP51A1 ATAD3A ALG9 AP3D1 RAB13 DDR2 IAH1 USP24 H4C1 TM9SF2 TPR CD151 TRIM56 CD63 SERPINE1 COL4A2 STAG2 THOC2 TMED9 MFN2 QSER1 SLC25A6 FXR2 STIM1 SHROOM1 SETD2 TBC1D15 CTSB CHMP3 NOC2L EHD2 COL6A2 FNDC3A MADD PLEKHA5 APMAP RBM39 PDE5A MXRA5 GSTP1 PDCD6IP SCCPDH TBC1D4 PLEKHG3 ACAD11 GLG1 CYBRD1 ALDH1B1 CPSF2 SLC38A2 NCLN FHIP2A NOP14 KLHL22 CCDC9B PPOX DPYSL3 SPCS3 MTMR10 SUMF2 SQOR ALDH4A1 CEMIP FNDC3B CLTC TGFB1I1 NEDD4 TRIM21 SRGAP2 ASS1 PDLIM4 TMEM119 RNF40 PHB1 MAP1A MACF1 MCM3AP ACTN1 BASP1 HADHA PGAM1 SH3GL1 GAA ARFGAP3 ALCAM CHMP4B SLC9A1 INTS4 NOP9 TPM1 SERPINB1 ANXA4 ATL3 HACL2 EPHX1 RRP12 CALU HSPB1 SERPINB2 BICD2 YWHAZ PPP2R5E TLN2 SOWAHC SDHA CYB5R3 EOGT PRAG1 ASPSCR1 SAMD9 FAM91A1 FYCO1 RAI14 NUMB MOV10 TASOR TSFM ANPEP TMEM165 TM9SF3 OSTC ESYT2 ACTN4 ZMPSTE24 OXSR1 PLEKHA1 ACTR1B CDKN2AIP LDHA SVIL UBA7 HFE OGFR ADAMTS1 LMOD1 BMS1 NIF3L1 MME SEC22B RUFY1 NSF PRKRA PGM3 PRKAR2A ELP2 TBK1 KRT17 SERPINB6 ECI2 TACSTD2 HACD3 TGOLN2 POLD3 EPB41L3 EPB41 OPTN SEC31A TTYH3 JAK1 INTS3 ATP2B4 GANAB MMUT STAM2 LOXL2 APOE LYN CEMIP2 SEL1L GALK1 CASP14 PSMC2 PALS1 MICALL2 CA2 FLOT2 CHCHD3 MCU ADPRS HMCES IRF6 CSPG4 MAP2K3 PANK4 KRT16 PEPD LONP1 DTX3L SLC25A5 TMEM87A UBR2 PPM1F ZNFX1 PFKP FKBP5 CPS1 PPP6R2 TAOK3 CKB CAST SYNPO2 UBA6 AFTPH BOD1L1 ERO1A CNOT12 EXOC5 CKMT1A LEMD2 KIAA1217 PCM1 PLOD2 PTGS1 GAPDH CNP TMX2 HTT NEXN RDH11 PI4KA KRT3 ADAM9 BCR HSPD1 CRAT LAMC2 FBN1 TRAPPC11 ELMO2 ARFGEF2 DIP2B VPS39 MAGED2 DCAF6 TRIP10 ACAP2 SEC63 TUFM DPYD KRT14 ETFA PPP1R12C HEXB RAB32 AAK1 GULP1 CAP1 PSMB4 SCFD2 PPP1R9B SLC12A4 ACADM ARPC2 MMP2 ATP2B1 SSRP1 ARHGAP21 CDH11 VPS35L LACTB ACIN1 ATP5F1A SMC4 EPS15L1 EHHADH PHLDB1 EGLN1 PPP2R5D RNF213 CLASP1 LNPEP MYH9 IQSEC1 BCAT2 RAD50 ERLIN2 INTS5 SERPINB8 PDLIM2 YTHDC2 RPN1 UBA1 ATP6V1E1 RCN3 ECH1 MICAL1 ATG9A NECTIN2 CTSD ESF1 STAT2 PDS5B MRPL16 NID2 SMG8 KIF4A KRT5 CYB5R1 DAB2 EMC2 LMCD1 ARL6IP5 PCK2 GNS CASK ATP6V0A1 NIBAN2 COL1A1 DDOST NFKB1 ATP6V1B2 KNTC1 DNAJC10 MFGE8 IPO11 TBC1D2 H1-5 TNFAIP2 SUCLG1 KLC4 TNS1 SRSF9 LIMA1 PGRMC2 SERINC1 GSTK1 VDAC2 PLIN3 NDUFA10 NSMCE3 TNS3 LAMB3 HOOK3 ACTB ATG7 FKBP9 PSMD1 SEC14L2 PDIA5 U2SURP PDGFRB CUL2 CPT2 PCCA EEA1 THADA VPS13A TUBA4A GIT2 ITGA2 ABCC1 ALDH2 SYNJ2 APPL2 CLASP2 ME2 SYNRG P4HA1 UGDH PGRMC1 PKN1 DENND4C STT3B COL5A2 WDFY1 DMXL2 SLC35F6 HLA-G VDAC3 MACROH2A1 PHACTR4 PLS3 MCCC1 ACTR3 ARHGEF17 VAMP7 STT3A ANXA6 CARS1 FDXR ASCC2 IQGAP1 PFN1 RELCH NHLRC2 SLC25A11 SMC1A AGPS RAI1 H6PD RCN1 GBF1 VIM PARD3 LMNA RAB11FIP1 MTOR P4HB SWAP70 NEFM ITGA5 TXLNG UGP2 HIBADH PPL PPP1R7 CAMK2D MYO1C ITGA6 BCAP31 ARAF POLR1B HK2 DCTN4 RAB1A NPLOC4 MAP4 KRT19 MGA STAG1 KIF2A CAPG MBLAC2 AXL AMPD2 SCAMP4 SCAMP1 RAE1 LEMD3 NUMA1 LMF2 PGK1 VPS13B CYC1 DST TRNT1 SYNE2 INTS2 STAM DAD1 GPNMB CKAP4 TMOD3 VPS36 MAP4K5 STAT6 SMC3 CHMP1B DIAPH3 ATP6V1H ASAH1 UTP20 KIF21A OAS2 NBAS CUX1 RAP1GDS1 RPS14 ASAP1 ATP5F1C GRIPAP1 STOML2 ACO2 ACAT1 SDHB THBS2 FAM114A1 NRP1 OSBPL8 FMN2 MVP TMBIM1 SH3PXD2A PRPF31 RHOA GPC1 ARHGAP17 IARS2 ZW10 PLEC FAM177A1 PAK4 COLGALT1 GPI AGFG1 LZTFL1 PTPRA SCO2 PYCR1 MFAP1 SFXN1 ATP2C1 EEFSEC PDHA1 ATAD3B UPP1 AEBP1 NEU1 CARS2 GDI1 PURB ARHGEF12 ERCC6 DARS1 AGO2 SAFB2 NNT LTN1 CD81 KDM2A TUBB4B KTN1 CDC23 TST TBC1D5 UBE3A GLB1 RBSN PRKAB2 UQCRC1 PTPRS CERT1 ACTG1 OAT STX12 COL5A1 LAMA5 PDLIM1 EIF2B4 ATP5F1B HELLS CCDC93 TBC1D9B PKP1 ELOVL1 FLNA SUGP2 CRIP2 COL6A3 COL17A1 DDX60 SRPRA CDIPT PLD3 SEC23A HK1 SMARCA1 ARHGAP18 HMGCL SLC30A1 ICAM1 HIP1R CORO1C RPS6KA3 ATP6V1A PGM2 RNF20 DDAH2 MYO6 MBOAT7 RBMS1 YWHAG MAGT1 MED17 ABI1 JUP STK26 CNN3 PKM RCC1L BZW2 PAPSS2 PRPF19 SPCS2 TJP2 VCP AKR1B1 CUL7 BLVRA BPTF PRRC2B P3H1 H1-0 SLC25A4 CCDC22 LAMP2 AHNAK2 ARPC1B COL12A1 MPRIP PDCD10 DDX23 PIP4K2A SLC25A1 RALA CAPN7 NCSTN NCOR1 ATP2A2 LPP PSMD2 MYOF C17orf75 TDP2 ERC1 PDXK KIF1C SLC33A1 NFKB2 PHB2 NPC1 SPG21 SEC24D AK4 P4HA2 FLOT1 EML2 CAVIN1 MYO1E VDAC1 FBN2 PTDSS2 UACA FAP PHLDB2 SCARB2 ABHD16A EMILIN1 ITGB1 MYADM DLST PLOD1 OPLAH TAP2 KIF13A FERMT2 NOMO1 RPS4Y1 TRIP11 CDH2 GSN ZNF318 SNTB2 SYPL1 DDX54 TAP1 TSC22D2 SDC4 HSPA2 BAX SKIC3 TARDBP MAD1L1 TANC1 RECQL H3-7 MYLK ENG FBXO2 CTPS2 ANXA3 FN1 HS1BP3 RHOT2 ANXA11 PLOD3 TMEM245 DPP9 SMARCB1 WDR7 DOCK5 PDCD4 SCYL1 EPS8 H1-10 EPCAM CD9 CMAS ACOT9 ROCK1 FKBP15 COG4 NDUFS1 CS CUL5 HPS3 PSMD12 NBN WFS1 ABRAXAS2 EXOC6B RNMT THYN1 MOGS SERPINB5 SAMHD1 PLXNB2 FTH1 WDR18 TSC2 TENT2 TPD52L2 OSBPL9 GNAS ARHGEF40 ANKS1A STXBP2 NIPSNAP1 IDH3B CELF1 CAT IDH2

Column: mmc3.xlsx-down_3D-Gene_names
Caption: Supplementary data 3
Genes (223): RBM27 PSMG1 LDHB SUMO2 RPL10 LARP4 DNTTIP2 PRRC2C POLD1 RPSA ABCF1 RPS10 EIF2A EIF3H SEC23B ACACA YTHDF2 GPHN RPL7 NACA DDX5 RRS1 UCHL5 BUD23 SARNP PSAT1 MCM2 PARP1 PPP1R10 TMPO FUS APEX1 RPL7L1 NQO1 OSBPL11 OTUD6B CDK7 PSME3 HECTD1 ABCF2 YLPM1 RANBP1 BCL7C CHORDC1 PRRC2A CDC37 MKI67 NSFL1C FUBP1 PSME2 PGP SUPT16H NONO TRIM28 HNRNPA2B1 ARMC6 YTHDF3 CHD4 SPAG7 PCNA CNBP ABHD11 CNN2 XRN2 DDX18 CCN1 ANP32A G6PD SAFB CLUH IPO5 PXN RSL1D1 AATF EMG1 TALDO1 HSP90AA1 KPNA2 EIF3B GNL3 UBE2T EPB41L2 NUDC RPS7 EIF4B PPM1G PUF60 CBX5 SNRPA DDX21 EIF4H SDC1 CDK1 WDR82 PSMF1 EIF3D DDX6 ARID1A DNMT1 MCM4 TXNL1 IFIT3 SRRT ATXN2L SUGT1 MCM3 RPL13A YBX1 PAICS USP10 SCAF4 STRAP RPL13 ZFR EIF2S1 DIMT1 THBS1 FRG1 EIF6 CAPRIN1 EXOSC8 RPL5 IPO4 DDX42 EIF5 MAK16 NXN LARP1 ARCN1 RRM1 RBBP4 NUCLEOLIN SCFD1 TATDN1 EIF3F RPL7A CIAPIN1 DHX30 MCM7 RPL19 FKBP4 NASP CHEK2 HEATR3 RPS2 UTP14A LAMB1 PBK NT5C3A SCD STUB1 GSS G3BP1 EIF3J NAA10 MAT2B VRK1 DHX16 TTC1 ABCE1 CSE1L NOL7 HSPA8 ZC3H11A MTAP NEMF AHSA1 PLCB3 SF3B2 KIF23 RFC2 PBDC1 PITPNB RRP7A GTPBP4 RBM10 KPNB1 EIF3I PSPH RBMX GATAD2B SORD CDK4 SERBP1 UBAP2L HSPH1 LIG3 SMARCA5 ATG3 MSN API5 ERCC2 ACAT2 HSP90AB1 RPS6 RPL6 KHSRP GART MRTO4 ACSS2 WDHD1 SRPK1 UBQLN4 SF1 EPHA2 STAU1 EIF2B1 RPS3A EIF3E EIF4G1 EIF3G ZC3HAV1 NOP2 MCM6 MTA2 TCEA1 RPP38 EEF1D DKC1 RNF114 PSMG2 HNRNPDL CDC27
